Source: Rummagene, which extracts columns of genes from supplementary tables. Genes are given as human symbols even where the study used another organism, and not in the table's order.

Genes (24): ATM, BCL11B, CDK6, CDKN2A, CDKN2B, CTNNA1, DCLRE1C, ERCC2, EXO1, GATA2, KAT6B, KDM5A, KIF1B, MSH6, MYC, PTPN14, RB1, REL, RICTOR, RINT1, RNF43, TLX3, TP53BP1, XPC
Column: 41698_2025_1031_MOESM2_ESM.xlsx-Sheet1-Genes

Paper: PMC12241565
